Paper: PMC7033813
Gene lists read by software from the paper's tables and supplementary files (Rummagene). Names were converted to human gene symbols, whatever the organism studied; row order is not kept.

Column: fimmu-11-00102.nxml--Driving_molecules
Caption: leukocyte subsets to specific tissue/organs and the functional role behind the rhythmic homing behavior (**Table 1**)  Tissue specific leukocyte rhythmic homing and their effectsCCR7CXCR4InflammationVCAM-1, ICAM-1CXCR2CCL2CCR2ICAM-1, VCAM-1
Genes (5): CCR2 CXCR4 CXCR2 CCR7 CCL2
